Paper: PMC11101681 (part 8 of 25)
Source: Rummagene, which extracts columns of genes from supplementary tables. Genes are given as human symbols even where the study used another organism, and not in the table's order.

Column: mmc5.xlsx-SAINT_NT_Analysis_CDC45_vs_GFP-PreyGene
Genes (470): VDAC2 RPL28 SFXN1 AHCY ENO1 MAGOHB EIF3A RAC1 BTN1A1 SNRPB CENPE CCT8 WASHC5 STIP1 XRCC5 MCCC1 CPNE3 TPR RABL6 PREX1 PLCL1 HSPA1B H1-2 APMAP ATP5MG RPL11 ALG10B DDX18 RPL10A BSG RAB7A HNRNPA1 PGAM1 HNRNPA2B1 CDC37 SF3B3 CCT6A LPL CHORDC1 NACA VPS13D ILF2 ATP1B3 CAPZA2 ABCE1 CKB SLC25A5 PSMB2 TAGLN2 SNRPE DDX39B RPS9 PSMC2 HNRNPC RPS15A RPS8 ZBTB38 EEF1E1 APBB1 RPS26 DSG2 NUDT21 MUC16 CYB5B ACLY PHB2 ARHGAP6 TMEM63A ASNS PPIB IPO5 COX4I1 G6PD EEF1G GART TRIP11 KPRP NUDC NOP2 CANX SUPT16H DSP PAICS EIF2B1 PSMD2 RPL35 PPP2CA RPL23 RCC2 TUBG1 EEF1A1 TXNL1 DVL3 RPSA HERC2 RPS14 MRTO4 H1-4 FANCI VIM PC DNMT3A SARNP RPL14 PDCD6 ATP5F1A DCXR WDHD1 PCNP HNRNPU RAB1B HNRNPA0 TP53BP2 TOMM20 BCAP31 MYBBP1A CYB5R3 PFKP ELOB EIF4A1 HPRT1 RPL12 ANO5 RPLP0 PSAP AMBP EIF3L RSL1D1 MSN ATG4B DNAJC17 ACTR2 ATP5PB RPS27 RPS24 DARS1 TRIP13 DDX3X NONO TUFM ARMC9 PRKDC ST13 LSS EIF3K ACACA VPS35 MTHFD1 DDX5 RPL17 THAP4 CROCC HNRNPR PFKL SNRPD3 ADH5 VARS1 DDB1 TRIM28 PTBP1 FABP3 EEF1A2 STUB1 QRICH1 AIMP2 KMT2C IST1 PSMD6 EIF3D ATP5F1B GANAB RPS4X SMARCA2 ATP1A1 TALDO1 HIRIP3 RPL8 DEK SLC25A13 DOCK5 EIF2S3 SHROOM3 PGD RPL23A OBI1 API5 ARHGEF17 SSB RARS1 RPL30 RPS5 DDX39A PARP1 PGK1 KDM6A TTN TNXB SF3B2 TCP1 EIF3C MCM3 COPS3 CCT5 SLC25A6 DYNC1H1 KPNA2 RPN1 PFN1 MACROH2A1 ACTN4 RPL13 SUB1 GPI FBL RPL15 RPN2 R3HDM2 RPL38 PPIA GAPDH RAB2A UBA1 RPL18A LARS1 RPL24 HNRNPF TIMM44 ATP5MF TRAP1 RBM27 PCBP1 H2BC15 RBM39 MYH9 EEF2 RAB11B ABI3BP RPS3A CTTN EBP NACAD TKT ECI1 NDUFB9 MDN1 EPHX1 FASN RPL19 XPO1 ARPC3 RPS16 H4C1 PSMD3 CLN5 GYS1 RANBP1 BCLAF1 PRPF8 SHMT2 IPO9 USP14 CCDC22 RPL21 PPWD1 HSP90AA1 RTN4 PLD3 PHGDH VDAC1 YWHAE RPS10 SF3B1 SRP54 RPS25 HLCS PCBP2 L3MBTL1 UBA2 TMPO PTPMT1 RPS20 HAT1 VPS26A ANXA2 RPS2 TLN1 SYNCRIP RRM2 CISD2 RPS6 TARS1 LRIF1 RUVBL1 JUP SRP14 DDX21 HDLBP SAR1A CBX1 FEN1 LDHB PKM PSMD13 RPL18 UBN1 EPRS1 CAP1 KCNJ12 RPL13A CDK1 BUB1B DDHD2 IRS4 USP47 YARS1 ANXA5 CCT2 YWHAQ RPS3 RPL37A DYRK1A RPS19 S100A8 CACYBP HNRNPM HNRNPAB PIH1D1 SALL2 PPM1A RPL4 PRDX6 DHX9 ALDOA LNPEP GDI2 ROCK1 RACK1 PPP1CA CCT4 ARGLU1 EIF4A3 RPL6 COL27A1 GCN1 MAT2A RPA1 RPAP3 DHX15 VAPA BLTP3A IPO7 DNAH3 SLC25A11 DDHD1 SLC25A3 RANGAP1 PSMB1 EXOC4 XDH POLR3D XIRP2 CAND1 RPL29 YARS2 ITPR3 PRPS1 ZSWIM8 DVL2 RAN EIF5A DSG1 SUGT1 GOT2 TPI1 IDH1 GTPBP1 CDC45 RPL7A NSUN4 NSFL1C IGF2BP1 VDAC3 H2AZ2 LBR ITGA11 AP1M1 ACO1 HSPA8 LDHA NUCLEOLIN NPM1 CMYA5 EIF3E CLTC TOMM22 SRSF11 DNAJB1 INPP5F EPPK1 NOP56 PCCA GNPDA1 SURF4 EPB41L3 RUVBL2 RPL27 RAB5C NPEPPS LCP1 NOLC1 TAF7 ADAMTS15 DVL1 SYNE2 TUBB AHSA1 PSMD8 CASP3 FLII PRDX1 PSMD1 KIF21A RAB6A PSAT1 HCFC1 EIF3B HSP90AB1 ILF3 CCT7 DDOST ARF1 HBA2 FOCAD CCT3 EIF4A2 CCAR2 EIF3M PRMT5 EPB41 ATP5MK RPL22 PSMA7 FDPS HSPD1 FTO LRRC59 RPL5 RPL27A RPS23 MKI67 HACD3 LUC7L3 NOP58 XRCC6 DNASE2B ZSCAN9 YWHAZ FLNA MDH1 EIF4G3 SNRNP200 ZMPSTE24 KPNB1 CSE1L DDX6 RPL7 HBB KIF2C GNAS U2AF2

Column: mmc5.xlsx-SAINT_NT_Analysis_CDC45_vs_GFP-HEK293FT_Control_selection; mmc5.xlsx-SAINT_NT_Analysis_CDC45_vs_NLS-HEK293FT_Control_selection
Genes (16): SUGT1 BTN1A1 DNAJB1 CDC45 DVL3 RBM27 HBA1 LPL DVL2 DVL1 TXNL1 HCFC1 NSFL1C NUDC PCNP NACA

Column: mmc5.xlsx-PROSTAR_CDC45_HU_filter_Log2FC-Protein_Name
Genes (505): NEDD4L CDC37 FTO STX18 ATXN2 LANCL1 RPL27 PIH1D1 EEF1G PCBP1 CDC45 PPIB PRMT1 SHROOM3 GNPDA1 PSMD2 ALDOA CLTC VCP RPL23A CCT6A TANGO6 RAB10 KMT2C ELOB CCT2 ANKLE2 PSMD13 TP53 H1-4 LRIF1 FASN PDCD6 SMC1A DHX38 DDX39A DHX15 EIF4A1 RPS20 GOT2 PPP1CA CACYBP CCT8 RPL8 SNRNP200 RPS25 RPL6 ZMPSTE24 MAP2K2 IFIT5 TRIP13 DVL2 NUP62 RPS14 NBN PFKL SLC25A5 NSUN4 SFXN1 XPO5 SSR4 DDX21 PPIA TFRC PKM PSMA7 CHD6 PSAP LARS1 TAGLN2 ERCC6 BIRC6 COPA DAD1 VPS13D HAT1 ATP5MK RUVBL1 GANAB CCT7 PRDX6 YWHAZ RBM10 EPB41L3 API5 DHX9 GABRA5 RPS15A ATP1B3 PRPS1 PSPC1 EIF3M RPN1 PSMD3 TMPO TUBB SYNGAP1 COQ8A TRIM28 EIF4G1 CKB SRPK1 TMEM63A AFF4 WASHC5 RPS6 WDR62 PREX1 EIF3D NPEPPS SLC25A13 EDC4 AHSA1 PLEKHG5 COL27A1 PAICS SNRPD3 NOP58 VPS26A AMBP CHORDC1 CTTN U2SURP PRPF8 POLR1A LAMA1 COX4I1 DYNC1H1 CSE1L EIF3B XDH PCNP SMARCA5 SFXN4 PHB2 SLC25A6 SETD1A PSMD1 CCDC22 MYH9 NCSTN PFKP ILF3 HNRNPAB TOMM20 MDH1 CYB5B RPL4 PHF3 NONO H4C1 RBM39 RNF169 TCP1 VDAC2 LDHB UBAP2L GART TMCO1 RUVBL2 CANX HADHA RBM28 FBL SRBD1 PMS2 ZNFX1 CBX1 GTPBP1 IPO7 CHMP4B VDAC1 YWHAQ PRKDC CNN3 ARF4 LEMD2 KPRP FLNA STMN1 MTHFD1 MCM3 PSMD6 EIF3L FAF1 RPS16 SIX4 HSPA4 EIF2B1 PYGM RPL37A GDI2 NACA CISD2 EPHX1 VAPA HSP90AB1 IRS4 SRSF11 NOP56 TARS1 SURF4 ACACA RPL30 TCOF1 BCAP31 MTPAP HSPD1 MAT2A YARS1 HEATR1 RBM27 NMD3 RPL15 RAB7A ABCE1 YWHAE DDOST HSPH1 PGD EVC2 ACLY CDK5 BROX RCC1 HSP90AA1 ACTR2 EIF3A ADH5 RPSA RPS24 NSFL1C ATP5PB DENND5B MYBBP1A MIPEP ARGLU1 RCC2 PTBP1 PRPF4 PSMB1 PGAM1 RRM2 SHMT2 RPS19 NOP16 RPL38 ATP5F1A SESN2 HNRNPF NARS1 LUC7L3 EIF4A2 LCP1 U2AF2 ARID2 DDX43 LPL MIF RACK1 BTF3L4 SMARCA2 ATP1A1 RAB5C XRCC5 POP1 DDX18 TRAP1 ATP5F1B CCT4 LRRC59 PLS3 HNRNPU CMYA5 KPNB1 FANCI AHNAK PSMC2 DMD RPL18 CPSF1 RAB2A HCFC1 ELAC2 NOP2 RPL27A TUFM OBI1 BCLAF1 PSMB2 ATRX MSN ASNS SEC24B PRMT5 NAE1 SLC25A3 DDX5 RPS5 YARS2 CCT5 EEF1A2 RPAP3 RHEB FLII MACROH2A1 ZNF318 ACTN4 ARHGAP6 CCDC154 WDHD1 H1-2 BSG RPL19 UBA2 PHGDH CDC42BPA PC EIF3K XPO1 PPP4R3A AIP NOC3L SDHC IPO9 TIAM1 ANXA5 ENO1 EEF2 POLR3D ATP5MG RPL14 NUDC PGAM5 HNRNPA2B1 TTN DDX39B FAM169A GPI DSP ANO5 RPS9 RPL13 RPL5 CROCC RPS8 RIF1 SUPT16H DNAJB1 FDPS TKT GNAS SCAMP3 NCAPH AHCY RPL12 CAPZA2 CHD7 DVL3 MACROD1 MKI67 RAB1B LSS PFN1 HACD3 EIF3E XRCC6 NDUFB9 FBLL1 SYNCRIP ESD ZGRF1 SNRPE VIM RPS27 STAG2 MUC16 IDH1 PLD3 RPL10A PRDX1 SUB1 EPRS1 RPL29 BCR SSB TIMM44 RPL21 AFDN STIP1 CPNE3 UBA1 HDLBP BTN1A1 STUB1 DSG1 RPL24 APMAP PARP1 RPA1 PSMD8 ATG2B RPS4X VDAC3 RPL11 GNA13 UBR4 SF3B2 LBR FLOT2 KDM2A RSL1D1 LDHA RRP1 KATNAL2 GAPDH PRRC2C HNRNPC RPL26 JUP S100A8 TPI1 NUP98 RPS3 ADSS2 RPL7A RPL22 DEK HPRT1 RPL7 VARS1 GYS1 EIF4A3 SLC25A11 TXNL1 PPP2R2A EBP TAOK1 GPD2 RANGAP1 RPL28 PPWD1 ILF2 HLCS NPM1 IPO5 MRTO4 SURF6 DVL1 COPS3 IGF2BP1 VPS35 SALL2 RPL18A RPL32 CAND1 RPS23 PGK1 FEN1 HNRNPR QRICH1 FABP3 MAP7D3 ZNF629 SRP14 JMJD1C INTS12 PCCA KPNA2 SERPINB6 VWA8 CASP3 TNXB TAF9 RAN DCXR SF3B3 DDX6 AP1M1 MDH2 CCAR2 TALDO1 XIRP2 RPS2 DARS1 ARPC3 SUGT1 HNRNPM RAB1A NUCLEOLIN HNRNPK LSM4 AIMP2 RANBP1 RPL35 SRP54 RARS1 HSPA8 PSAT1 RPN2 DDHD1 MCCC1 SAR1A SRPRA APBB1

Column: mmc6.xlsx-SAINT_NT_POLA1_vs_HEK293-Prey; mmc6.xlsx-SAINT_POLA1_NT_Results_interact-Prey
Genes (638): HK1 ATP5PO PSMD12 FAF2 SMU1 HNRNPD DVL2 CKAP4 RRP1B HMGN2 PFAS PGAM5 UQCRC2 RHOA PSMD7 HPRT1 ATAD2 SF3B3 RPS19 FARSA IFIT5 MKI67 SNRPD3 PCCA IGF2BP1 PRMT5 ERMP1 SNRPB PSMD3 RNF168 NUCLEOLIN DVL1 ANO5 SLC16A1 DDX18 SERBP1 TRAP1 EIF3M KDSR SEC63 GOT2 ACTN4 DAD1 PPIB SMARCA4 NPM1 ETFB EIF4A3 CROCC MRTO4 YWHAZ ABCE1 EIF3C BSG STT3A HNRNPA1 MAT2A SERPINA1 PFN1 MTREX RPL13 TCOF1 ADSL AHSA1 PLD3 VDAC3 PSME3 CYB5B SNRPD2 RPS16 ATP5MK PYGL TRIM28 TMEM43 SEC61A1 FASTKD4 TPI1 H2AZ2 CDK13 TARS1 COQ8A THRAP3 IRS4 POLD3 RPS4X VAT1 ANXA5 UBA2 PFKL FLII PSMA7 SYNGAP1 RSF1 RPN1 NONO CYCS CMYA5 COPS3 NBN RPL35 ATP1B3 IARS1 PAICS PSMC2 CYC1 SUB1 EEF1G TOP1 XRCC6 EIF4A1 RPL35A MIF SUPT16H EIF2S1 PPIL1 EIF2S3 ERO1A HNRNPC PC FARSB CAPZA2 CCT5 SDHA SF3B1 NUP214 MRPS27 MCCC1 TKT SYNCRIP NUP153 THOC2 PLS3 SCAF11 SNU13 TARS2 RUVBL1 GANAB RPL5 HSPA1A RPL30 H1-2 TCP1 GSPT1 DNM2 RPL38 MCM5 SPTBN1 DDOST FLNA RPS13 PDIA4 RPS2 SNRPD1 FDPS PHB2 MYH10 PARP1 DHX15 HLA-A PITPNB EPRS1 XRCC5 LIG3 LMAN1 NAT10 PRPF8 JAGN1 PDCD6 TMED10 IBTK HACD3 PSMC1 OAT UQCC1 RPL28 GAPDH COPB2 RPS10 NOC2L COPG2 PRMT1 HARS1 DCDC1 PRIM2 RCC1 PRPSAP2 SND1 AGAP3 RAB5C PRDX1 COPA HNRNPU ANXA2 RPL17 EIF3A RPS3A RPL27 NAE1 MAPRE1 ATP5MG EEF1A1 RPL7L1 RANBP3 HNRNPR HSP90AB1 LARS1 MTHFD1 TXNL1 CCT6A GNPDA1 MYH9 HCFC1 RPS24 TUFM EMC1 ZGRF1 NOP56 HMGB2 ENO1 HNRNPL GMPR2 RPL14 RPL12 EBP FTSJ3 RPL26 NUDC DSP GNA13 PFKP LRRIQ1 ASNS DHX30 VDAC1 ACACA FEN1 YWHAB GTPBP4 RPS18 ARGLU1 FIGNL1 EIF3L EIF3K RPL23 HNRNPA3 TOMM20 RPS15 NSF CDIPT COX6C FUBP1 PRPF38A CCT4 NOP2 PPP2CA COXFA4 CANX TUBB RPN2 TBL3 RPL7 ZNF536 EIF3D LUC7L3 DNMT1 EIF2S2 PTDSS1 KIF5B AHCY CLIC1 ATL2 ZMPSTE24 NOP58 DCXR HNRNPF PSAT1 SLC25A4 DARS2 ZNF280D NSUN4 SNRNP200 LDHA RER1 RPL22 CDK1 YWHAQ VDAC2 VARS1 H4C1 THAP4 RPL21 PCNP CCAR2 SMARCA2 HNRNPM WDR36 LANCL2 MDH1 PNP CNOT1 YARS1 MPDU1 NDUFS3 NPEPPS PREX1 HNRNPK ACOT9 RPL29 RAB1B KPRP CKMT1A SLC25A11 SEC61B RAC1 ABCF2 ACLY TSN RPS25 KIF20B KHDRBS1 RPS5 ACTR2 RPL18 MYBBP1A PRKDC S100A9 TOP2A RPL18A WDHD1 CKB TMEM33 USP9X RAB10 TMX1 PGAM1 FAM3C SF3A3 DDHD1 TIMM50 SLTM PIGR RACK1 APMAP YWHAE PES1 RPL36 SET MSN SRBD1 DDX21 RPL7A DKC1 GCN1 PGK1 H1-4 RAN PGD SLC25A13 PSMD6 MT-CO2 EFTUD2 NAA15 RPL15 ERCC5 LRPPRC RPS14 TLN1 CORO1C ACOT7 FRG1 CFAP91 TMEM97 RRM2 ELP1 RBM27 RPL13A MCM2 MYH14 ATAD3A RPA2 GNAS CLTC HNRNPAB SRSF11 PPIA RHEB NUDT19 AIMP2 DVL3 TOMM40 NDUFA9 DSG1 LRRC59 EIF4G1 ARPC3 CRTAP PSMB2 CSE1L DDX20 VPS16 HTATSF1 DDX3X PDCD10 RPL10A DDX5 IPO7 SRP14 FBL EEF1E1 SFPQ HSP90AA1 PKM ATP5MF PSMD13 GNA11 CCDC154 AAAS MTHFD1L KNOP1 PSMD8 TMPO TAGLN2 VCL SMARCA5 LCP1 DYNC1H1 SRSF3 SHMT2 XPO5 LAMP1 LBR RPS8 CPNE3 RPS20 HEATR1 ALDOA TXN RPL31 PRDX6 TALDO1 RIF1 RUVBL2 RPL4 HMGB1 RPL23A HAT1 HNRNPA2B1 GDI2 TNPO1 PHF3 SLC25A1 EIF3E PTCD3 PCBP1 ATP5F1B BLMH WDR75 MDH2 SLC25A3 RPS23 ZNF605 ARF3 MGA CCT2 RPL9 DDX39B FBLL1 ILF2 KARS1 PSMB1 NDUFS2 GPI CAND1 LTA4H NME1-NME2 RPL27A PHGDH RPL11 HNRNPA0 PAFAH1B1 FANCI EIF2B1 SERPINA3 RSL1D1 U2AF2 SCAMP3 VIM COX4I1 CAP1 RPS15A AP1M1 VRK1 RPSA HSPD1 NACA PRPS1 NUP93 CISD2 APEX1 RNMT AIFM1 IPO5 TASOR POLA2 ZC3HAV1 CCDC22 PA2G4 LARP1 ALDH18A1 SSR4 KPLCE RBMX ARF4 RBBP4 ATP5F1A DNAAF5 CISD1 RAB7A YBX1 LDHB ECI1 SLC25A5 TRIM25 CAD MPC2 PHB1 RPLP0 SEC11A SNRPE ATP2A1 RPS6 CCT8 LYZ IPO9 ADAR HLCS XPO1 PWP2 HIGD1A RPS27 EMSY GART EIF3B RNPS1 RPS26 TRIP13 YARS2 PGRMC2 CCT7 RPL34 SETD1A PTBP1 RPS9 PI4KA SARS2 NUP155 SRP54 SLC25A40 SRP68 ATRX SFXN1 PPP4R3A DDX39A HSD17B4 SSRP1 ATP1A1 NUP210 HSD17B12 TUBGCP3 DARS1 EIF5A RECQL JUP BRIX1 EEF2 NARS1 HSPA8 RAB6A DDX6 HSP90B1 RANGAP1 EMG1 RARS1 POLA1 FASN KPNB1 GK RPS11 PPP2R1A DPM1 RPL19 GLS NMT1 RPA1 CYB5R3 SURF4 PKP1 EIF3F RBM39 MCM7 RCC2 RPL24 ATP2A2 ILF3 SAR1A BCAP31 PNN CFAP20 KPNA2 RPL6 PSMB5 WDR3 UBA1 RTN3 ALDH7A1 RPS3 DEK SSB PPP1CA SEC22B API5 VPS26A PRKAG1 VAPA MACROH2A1 MAP7D3 SLC25A6 PFKM MAPK1 MCM3 NDUFS7 TIMM44 FXR2 DHX9 NKTR ATP5PB TMX2 RPL8

Column: mmc6.xlsx-SAINT_NT_POLA1_vs_HEK293-PreyGene; mmc6.xlsx-SAINT_POLA1_NT_Results_interact-PreyGene
Genes (637): HNRNPA3 ACTN4 GART PSMA7 PRMT5 CDIPT CORO1C CAND1 PFKL CANX MAT2A PREX1 SEC22B PRIM2 TUFM KARS1 CISD1 DDX6 ATP2A2 PAICS FARSB RPL28 H2AZ2 RPS25 VIM AP1M1 EIF2S3 ARF3 APMAP ACOT9 CCT6A EIF3L PPP1CA DPM1 RPL14 CYB5R3 PNN TMED10 LDHB RPS20 RPS8 KPNB1 DDX3X NSF VPS26A EIF3C SCAMP3 FIGNL1 HIGD1A NAA15 POLA1 TOP1 TXNL1 PRPF8 RPL36 GCN1 ATP5F1A DNM2 PSMB1 MYH9 RPL35 RAB6A LTA4H HK1 SLC16A1 RPL10A EIF5A HNRNPD RPL6 PES1 FAM3C PPP2CA TMEM33 SMU1 SRSF3 RBBP4 HSPA8 PPIL1 RPL12 MYH14 TOMM40 PSMD6 TARS1 HNRNPR SERPINA3 UBA2 PCCA PFKM HSPA1A RNPS1 SMARCA2 PPP2R1A ECI1 SPTBN1 DDX39A RPL15 TOMM20 SURF4 KPNA2 COPA GMPR2 CCDC154 NUDT19 ARGLU1 SERBP1 PRKAG1 ZC3HAV1 PCBP1 NUP93 RPL27 COPS3 SEC61B XPO1 HNRNPK TNPO1 SEC61A1 H1-4 ZGRF1 EIF2B1 YWHAZ HSD17B4 RCC2 SRP68 RPS11 CNOT1 ATP2A1 SYNCRIP HLA-A PSMC1 RUVBL1 PRKDC NARS1 RPL24 CKAP4 AIMP2 EIF3F RPL18A NOP2 TIMM44 MYH10 LRPPRC TRIM28 RAB5C RPN1 NBN TMEM97 GLS SETD1A COX4I1 EEF1G PAFAH1B1 VAT1 HAT1 PSMD7 TXN PLD3 TRIP13 S100A9 RPS14 PC ASNS MAPK1 CCT2 PIGR PARP1 UQCRC2 RBMX PGAM5 FANCI HNRNPA0 SARS2 EIF3B NAT10 RPL27A EIF3A CKB NMT1 NDUFS7 MDH1 NPEPPS LANCL2 RPLP0 RPL19 EPRS1 HMGB1 PWP2 SRP14 RACK1 NUP210 SLC25A11 RUVBL2 TAGLN2 SEC11A XPO5 ADSL PSMD12 GNAS NSUN4 DARS2 TLN1 MCM7 SUB1 ILF2 RPL35A RPS3 FASN GNA11 ATAD3A HLCS FTSJ3 DDX21 SHMT2 TMX1 RTN3 RPL4 RER1 JUP RPL18 RRM2 HSPD1 PSMB5 VDAC3 ACLY PHB2 RPS24 MT-CO2 PTDSS1 TPI1 DHX9 PFKP HNRNPF SNRPB PPIB DDX5 IPO9 LRRC59 SSB DHX30 PSMB2 AIFM1 CFAP20 AHCY MTHFD1 YWHAQ RAB10 RPS2 EIF2S2 FLNA SRSF11 EMC1 LARP1 EIF4G1 SRBD1 ALDH7A1 CLTC RPL21 MCM2 CAP1 WDR36 MIF EIF4A1 RPS13 PSMD13 ENO1 DYNC1H1 PKP1 GOT2 PDCD10 DSG1 COXFA4 VAPA KIF20B RPSA MRTO4 DARS1 RPL8 WDR3 RAC1 RPL38 TOP2A TIMM50 NAE1 ATP5PB ATP5MK ZMPSTE24 TMEM43 RCC1 PKM ANXA2 ATP5F1B HMGN2 PGAM1 SND1 HSP90AB1 PRDX6 EIF2S1 ZNF536 RHEB IARS1 HSP90AA1 EMG1 RHOA DKC1 EEF2 SLC25A40 PNP SLC25A3 FBLL1 MCCC1 TCOF1 MGA RANBP3 RPA1 ZNF605 NKTR PHGDH RARS1 HEATR1 POLA2 RBM39 SYNGAP1 PFAS PDCD6 RNF168 KIF5B STT3A RPL22 RAN TASOR CISD2 GAPDH CCAR2 KPLCE SMARCA5 RIF1 RSL1D1 CYB5B IFIT5 CCT4 VCL NUDC HNRNPL MYBBP1A LUC7L3 CRTAP SLC25A6 RECQL SNRPD1 BLMH RPL23A CPNE3 SFPQ FDPS GSPT1 RPS9 XRCC6 ATP5MF RPL11 TMX2 BRIX1 EFTUD2 ELP1 RPS4X HARS1 LRRIQ1 FLII GNA13 AGAP3 VDAC1 RPL7A DDHD1 ERCC5 SF3A3 TMPO JAGN1 PRPF38A YWHAB ATAD2 PRPS1 RPL34 HPRT1 DDX18 THOC2 TARS2 ARPC3 SNRNP200 HACD3 KDSR UQCC1 DNMT1 FXR2 SCAF11 EBP SLC25A4 NOP56 MCM5 HNRNPM TSN SRP54 RPS19 CKMT1A RANGAP1 GK NUP214 MTHFD1L RPS26 HSP90B1 CDK1 NOC2L ERMP1 ALDOA VPS16 LDHA DCDC1 TRIM25 FBL ATP5PO RRP1B ADAR MTREX RPL13 PLS3 RPL23 CAD VARS1 IRS4 RPL13A RPS3A H1-2 NUP153 VDAC2 COQ8A ANXA5 PITPNB SSR4 ABCF2 RPN2 HSD17B12 HNRNPU SNRPE CDK13 EEF1A1 FARSA ABCE1 AAAS RPL30 LIG3 RPL5 PSMD8 DAD1 THAP4 CFAP91 SFXN1 ETFB KHDRBS1 WDHD1 PPIA SERPINA1 EIF3D SNRPD2 CCT8 RPL29 RAB7A ARF4 PSME3 FAF2 PHB1 BCAP31 SMARCA4 HNRNPAB RPL9 MPDU1 PGK1 OAT SF3B3 NDUFS3 RPL17 MDH2 PTBP1 NUP155 DVL1 USP9X WDR75 PRMT1 SSRP1 RBM27 ATP5MG PPP4R3A CAPZA2 SLTM ILF3 HTATSF1 CSE1L HCFC1 GPI TALDO1 PRDX1 FASTKD4 MCM3 ATL2 RPL31 API5 NDUFA9 U2AF2 TKT ALDH18A1 PCNP COX6C VRK1 ANO5 PSMD3 HMGB2 CMYA5 HNRNPA1 NDUFS2 LBR SNU13 ERO1A FEN1 RPS6 RPL7L1 TRAP1 IGF2BP1 CCT7 MAP7D3 DHX15 DVL2 PDIA4 GANAB MACROH2A1 XRCC5 ATP1A1 LCP1 TCP1 FRG1 IBTK CCT5 FUBP1 ATRX DSP DNAAF5 EIF4A3 GTPBP4 RPS10 MRPS27 EIF3M RAB1B SUPT16H ACOT7 NACA SET EIF3K NOP58 PSAT1 DDOST DDX39B PYGL APEX1 PA2G4 ZNF280D PI4KA CROCC H4C1 YBX1 YARS1 RPS27 SDHA HNRNPC PGRMC2 GNPDA1 DCXR SLC25A1 AHSA1 RSF1 LAMP1 RNMT CYCS EEF1E1 RPS15A CLIC1 COPG2 CCDC22 RPS5 IPO7 DDX20 SF3B1 RPS18 MAPRE1 ACACA RPL7 PGD RPS16 PRPSAP2 PSMC2 LYZ NONO PFN1 MPC2 KPRP TBL3 TUBB YARS2 DEK ATP1B3 COPB2 MKI67 SLC25A13 RPA2 EIF3E DVL3 NPM1 POLD3 SAR1A RPS15 EMSY PHF3 KNOP1 THRAP3 NUCLEOLIN IPO5 RPS23 ACTR2 GDI2 SEC63 YWHAE SLC25A5 UBA1 CYC1 LMAN1 LARS1 SNRPD3 PTCD3 HNRNPA2B1 MSN TUBGCP3 BSG RPL26

Column: mmc6.xlsx-SAINT_NT_Analysis_POLA1_vs_GFP-Prey
Genes (595): EEF1E1 TMPO FDPS RAB7A CCDC22 EMC1 CYB5R3 LIMD1 SEC61B HNRNPC ALPK3 HNRNPL SNRNP200 DYNLL1 TECR EMSY PGAM1 HSPD1 ARHGAP35 TP53BP2 DDX3X VDAC1 DHX9 MACROH2A1 ABTB2 RBL1 HSD17B4 CANX ENO1 PLD3 H1-4 CAPZA2 PSMD11 RPL10A TRIP13 RCC1 TCP1 CISD2 MRPS27 PRPF38A GNA13 PES1 CFAP20 SNRPD2 ATP5PB PFKP RPS6 ASNS CKB SMU1 RAB5C PSAT1 EEF1G TMX1 MDH1 PRDX6 PCBP1 DNAH9 LUC7L2 TMED10 CCT4 PCBP2 HNRNPAB SYNCRIP RPL35 AHSA1 NME1-NME2 H2BC15 DAD1 ATP5F1B MAP4 KIAA1671 CENPE SKIDA1 MAP7D3 EIF3C RDH11 ILF3 EIF3L MRTO4 ANXA2 EFCAB6 RECQL DVL3 ZMPSTE24 PHB2 RANGAP1 TAF7 MT-CO2 TXNL1 LTA4H CYCS OBSCN PRIM2 SHROOM3 PC ZSWIM8 CLTC HCFC1 XPO5 RARS1 NOP2 DHX15 RPL8 CCT5 FEN1 DDHD1 RPL14 RPS3 RPS29 LRRC59 RPL5 PKM GART RACK1 PTBP1 EIF3K DNM2 SERPINH1 ANXA5 ADAR MAT2A LCP1 PFKL ACTN4 HSPA1B PHB1 KIF20B BCAP31 PREX1 HAT1 ATAD3A HNRNPK CYC1 WDHD1 RPS10 PHF3 PTCD3 NAT10 VAT1 SF3B2 E2F8 HNRNPF ACLY POLA2 BSG DDX5 DDX39A RAB10 TRIP11 SLC25A3 STK11IP TRIM28 UBA1 RPL23A KPNA2 VDAC2 RPLP0 PNP EIF2S1 SCAMP3 HMGB1 RRP1B HNRNPA3 HSPA8 OGA B2M CCT6A AHCY NDUFS3 COPG2 GANAB RPN2 SND1 APMAP NUCLEOLIN HMGN2 COPA COA3 PAFAH1B1 RUVBL1 IQGAP1 HNRNPR SLC25A11 PSMA7 NOP56 FLII UQCRC2 SUPT16H DNASE2B MCM5 GOT2 KHDRBS1 NPM1 SEC22B RPL13A VARS1 TIMM44 RPL18A EEF1A1 YARS1 PLEKHM1 RPL22 LMAN2 RPS25 MAGOH NT5C3A PRPF6 DKC1 ADSL ABCE1 EFTUD2 PPP2CA RPL19 PPP5C AZGP1 RPL26 AGPS ACOT7 SRBD1 GNAS NSUN4 RPS15A EPRS1 RPL34 SDHA PSMD12 H4C1 U2AF2 CDK13 CKAP4 GNAI3 CCT3 DHX30 HIGD1A MAPRE1 OGT GLS EIF4A1 KPRP CLIC1 RPL7 PITPNB CISD1 ZZEF1 MDH2 RAB11B SHMT2 RPL23 PGAM5 IRS4 SNRPB MTHFD1 PLS3 TARS2 SLC25A1 RTN3 RPSA TMEM33 PYGL VAPA RPL13 RPS3A RNMT HDAC2 RPS9 EIF3D PSMB2 ZMYM4 EIF3A SNRPD3 CMYA5 BLTP3A DARS1 RNF213 SAMM50 PRDX1 RPS5 SERBP1 SRP14 RPL21 NUP62 KRTAP16-1 MTREX KARS1 HLCS HNRNPM ZGRF1 ARPC3 RPL9 COPS3 NMT1 PPIL1 DPM1 DDOST ANO5 SRP68 RPL4 SRSF11 KDSR TSN FASN VPS16 CSE1L RPS18 ARL1 RPS16 DVL2 RPS14 NAA15 HPRT1 DDX6 NEB RPS15 COX4I1 NUP210 FLNA MARK2 RPL35A APEX1 ATP5MG IPO7 RPS23 RBM27 ALDOA EMG1 DDX21 RPN1 SUB1 KIF2C CSNK2A1 GDI2 TMEM63A RER1 RCC2 KPNB1 SSH2 H1-2 RPL12 HSPA9 SF3B3 TNPO1 DPYSL5 TUFM TLN1 CPNE3 DSP GTPBP4 PSMD3 RAB21 USP47 RPS20 RBMX ALDH18A1 SFXN1 SSRP1 SF3B1 MPDU1 RPS26 RPL38 RPS19 RPL28 DYNC1H1 FIGNL1 RAB1B YWHAB PFAS MCCC1 LDHA AAAS HTATSF1 PLEC RPL11 SCAF11 TALDO1 ATP5MF-PTCD1 GFPT1 RPL7A RAC1 RPL27A TMX2 SURF4 PSMD13 IGF2BP1 PSMB1 MAPK1 EEF2 SAR1A FRMPD3 MYH14 RAN FBL MYH10 ALDH5A1 SERPINA1 ACTR2 MPC2 HNRNPA1 GSPT1 PGD TRAP1 RSL1D1 EML4 ERMP1 VPS26A RPA1 SYNE2 TUBGCP3 YWHAE SYNE1 HSP90AB1 ATP5F1A PARP1 SLC16A1 NOP58 PDCD5 SF3A3 CCT8 DVL1 SET RUVBL2 KDM6A TMEM97 MSN PRPF8 TOP1 PCCA TAGLN2 EIF2S3 TKT PCNP EPHX1 YARS2 PAICS ILF2 SLC25A13 RPL31 A2M CDK1 EIF5A CCAR2 RPL7L1 LUC7L3 ECI1 DNMT1 RPS8 EIF3E UBA2 RPL15 RPL17 FAM3C RPS27 NUDT19 HNRNPA2B1 RHEB PA2G4 ABI3BP GAPDH PDE8A RPL36 RPL30 PRDX3 RAB6A HNRNPU ATP1B3 XIRP2 EIF4A3 IST1 VPS13D PRKAG1 CRACD CDIPT IDH1 MKI67 STT3A TOP2A LARS1 GCN1 DDX18 VRK1 FARSB ACACA CCT7 WDR1 DARS2 CCT2 SFPQ NACA PPIA PGK1 TAOK1 VDAC3 RPL24 PRMT5 RPS13 EIF4A2 DSG1 TNXB RTN4 AFG2A NOC2L RPL27 CAD RPL37A RTTN BLMH SERPINA3 RPS2 THRAP3 POLA1 IPO5 INTS7 TUBB NONO AP1M1 MYH9 ATP2A2 DNAH3 LRPPRC ARF1 YWHAQ TBL3 RPL29 PDCD10 DDX39B PSMB5 PSMD6 HACD3 TARS1 EIF3B MCM7 MCM2 JUP YWHAZ IPO9 SLC25A5 XRCC5 XRCC6 ATP5MF DCXR HSP90B1 DEK HSD17B12 PSMD8 APEH MAP7D2 GPI SCARB2 H2AZ2 POLD3 SNRPE PRKDC THAP4 SSB ITIH4 PHGDH TPI1 VCL XPO1 VIM RPL18 RPL6 U2SURP NUDC CAND1 SLC25A4 GNPDA1 PDIA4 ATP1A1 CAP1 ATP5MK MCM3 LDHB RPS4X PRMT1 MYBBP1A RPS24 PPP1CA RBM39 FANCI MATR3 SNRPD1 MYO19 IARS1 EBP PPIB NARS1 AIMP2 AIFM1 HSP90AA1 PFN1 PPP2R1A LMAN1 SLC25A6 TTN

Column: mmc6.xlsx-SAINT_NT_Analysis_POLA1_vs_GFP-PreyGene
Genes (595): ATP5MG XRCC6 LRPPRC SCAF11 ATP5MK VDAC3 PSMD13 CYCS PPIB PPIL1 TCP1 CCT4 MCM3 SLC25A6 CLTC FLII EIF3E BSG GLS RARS1 FIGNL1 SRSF11 PREX1 GOT2 DNM2 TAGLN2 MTREX TKT CRACD PDCD10 VPS16 SNRPD2 RPL12 RPL27 TMEM33 TUBB RPS27 AP1M1 BCAP31 SSB TARS1 MAP7D3 PARP1 SCARB2 PLEC FASN RSL1D1 RPN1 PPP1CA RAB11B YWHAB SHROOM3 YWHAZ FANCI KRTAP16-1 LTA4H CENPE ITIH4 NUP210 SURF4 GNA13 CYB5R3 RPS6 PRPF38A PA2G4 GANAB LUC7L3 DARS2 ATAD3A RPL35 RPL21 ASNS GNAI3 ADAR CLIC1 MAPK1 ACTN4 PRPF8 SFPQ PCNP HNRNPA1 MRPS27 NSUN4 ATP1B3 POLA1 CDK1 RPL7A SERPINA1 KHDRBS1 RPS9 EIF3C HSP90AB1 GNPDA1 EIF4A3 ALDH5A1 ATP5F1A ATP5MF KPNB1 FDPS MDH2 RPS26 EFCAB6 RPS15 HMGN2 VAPA TRIM28 RPL8 DCXR EIF2S1 NONO PRDX1 MAT2A BLMH SNRNP200 CCAR2 VPS26A LRRC59 BLTP3A SLC25A1 SND1 SYNE1 SERPINH1 HACD3 PSMD11 EMSY PDIA4 EIF3K GSPT1 DVL2 COX4I1 ACOT7 DSG1 IPO7 TOP2A GCN1 FBL RPL19 SLC25A13 GPI RPS23 RPL36 POLD3 RPS2 RPL10A RPL22 POLA2 VDAC2 HLCS HSPA9 DHX9 EBP U2AF2 RTN4 MYH9 KPNA2 HDAC2 ARL1 PSMD12 MCM7 DSP PRDX6 OGT VPS13D HTATSF1 ILF2 RPS5 DDX39B RPS18 NOP2 DAD1 EPHX1 IPO5 SEC22B DEK PSMD6 DYNLL1 MCM2 RPL17 AIMP2 MSN DDX39A PCCA SF3A3 MGAM2 PSMB1 TMED10 HPRT1 HSP90B1 EMG1 RPS25 LDHA DNASE2B RPL28 UBA1 NACA EFTUD2 CKAP4 PDE8A B2M TAF7 SNRPB NT5C3A CSNK2A1 EEF2 RPS4X SYNE2 LDHB LUC7L2 NARS1 PSMB2 SET PPP5C RUVBL2 SLC25A4 TIMM44 RPL4 HCFC1 CISD1 TNXB CKB ZSWIM8 NOP56 THAP4 CSE1L DDX21 CAND1 ATP1A1 RPL18 RPL37A COA3 NPM1 PHB1 RPL35A EPRS1 SNRPD1 PLEKHM1 MCM5 PFKP PGK1 SLC16A1 ADSL VCL PSMB5 ALPK3 PSMD3 IQGAP1 STT3A ANXA2 FLNA RCC2 IDH1 FAM3C YWHAQ PPP2R1A IARS1 TXNL1 RAC1 SLC25A11 EIF4A1 EIF3B TRIP13 GTPBP4 DYNC1H1 XIRP2 HSD17B4 RECQL ANXA5 RPL7L1 NAA15 MATR3 TLN1 DDX5 TMX2 DVL3 RPS8 ILF3 ERMP1 EIF3D DDX6 SAMM50 KARS1 XRCC5 RPL30 ACTR2 SSH2 RPS24 EIF4G3 MYO19 RER1 RPL23A HNRNPA3 ALDH18A1 UBA2 SYNCRIP AGPS UQCRC2 RPS3A HNRNPU HSPD1 MAPRE1 MACROH2A1 RPL26 HSPA8 AZGP1 ARF1 CANX RBM39 SF3B2 TECR PRDX3 EIF3A HNRNPM DVL1 RBMX TTN NOP58 AFG2A YWHAE PDCD5 RPS13 SNRPD3 SFXN1 SLC25A3 PGD LMAN2 CYC1 HSD17B12 WDHD1 TOP1 CPNE3 PC ACACA TP53BP2 GART CAD DHX30 MPDU1 AHSA1 PAICS RBM27 MYH10 RAB6A RUVBL1 PRKAG1 COPA NEB PES1 ARHGAP35 EML4 ATP5PB KDM6A RTN3 PSMD8 PLD3 DHX15 RPL29 NDUFS3 RPA1 PFN1 ABTB2 KDSR ATP5F1B RPS29 NAT10 RPL15 NMT1 RBL1 TMX1 YARS1 PPIA EEF1E1 SF3B3 PFKL FARSB CCT8 AAAS IST1 VAT1 VARS1 SEC61B PITPNB GAPDH RPLP0 CCT6A RANGAP1 RNF213 RPN2 MTHFD1 MYBBP1A KIF20B RNMT RPS10 SHMT2 EIF4A2 PAFAH1B1 ARPC3 COPG2 TARS2 LIMD1 HAT1 MRTO4 E2F8 ZMPSTE24 APEH RAB1B SKIDA1 PRMT1 KIF2C IPO9 RPS19 STK11IP WDR1 DDHD1 PGAM5 EIF5A RHEB RDH11 SSRP1 OGA PRIM2 VRK1 PTBP1 LARS1 TAOK1 CAPZA2 CCDC22 H1-4 HIGD1A TUFM MCCC1 HNRNPA2B1 MAGOH HNRNPR EEF1G RPL7 DDX18 CCT5 MAP7D2 PHF3 GNAS RPS3 HSP90AA1 ABCE1 AHCY PRKDC SUPT16H RPL13A RPL31 SMU1 HNRNPC RPL5 RAB5C FEN1 APMAP SDHA TRIP11 TPI1 PYGL TMEM63A TMPO MPC2 MYH14 CAP1 RPS20 MARK2 KPRP H4C1 RCC1 PCBP2 CDK13 ENO1 PRMT5 TALDO1 RPL11 XPO1 RRP1B ABI3BP DDX3X ANO5 DPM1 USP47 H2BC15 PTCD3 DNAH3 RPSA SERBP1 RTTN DNMT1 CDIPT RPL27A MAP4 PCBP1 TNPO1 RPL24 ZGRF1 RPS14 SF3B1 HNRNPK SNRPE EEF1A1 RPL6 DKC1 GFPT1 SERPINA3 TSN APEX1 PHGDH RPL38 SLC25A5 PLS3 RPL18A DDOST RACK1 RAB10 ZMYM4 VDAC1 CISD2 COPS3 AIFM1 IGF2BP1 RPS15A PGAM1 DNAH9 RPL34 RPS16 NUDC VIM XPO5 KIAA1671 TRAP1 SRP68 RPL13 MDH1 LMAN1 U2SURP PSAT1 RPL9 SUB1 PFAS CFAP20 ALDOA EMC1 SRP14 CCT3 ACLY NUCLEOLIN HSPA1B TMEM97 PRPF6 IRS4 TUBGCP3 H2AZ2 NOC2L DARS1 LCP1 CMYA5 THRAP3 OBSCN HMGB1 CCT2 H1-2 MKI67 ATP2A2 PPP2CA SAR1A TBL3 EIF2S3 PHB2 RPL23 HNRNPF NUP62 A2M FRMPD3 PKM CCT7 MT-CO2 PNP YARS2 PSMA7 RAB21 EIF3L GDI2 DPYSL5 ZZEF1 RAB7A JUP INTS7 HNRNPAB SRBD1 SCAMP3 RPL14 ECI1 HNRNPL NUDT19 RAN

Column: mmc6.xlsx-SAINT_NT_Analysis_POLA1_vs_NLS-Prey
Genes (570): U2SURP LAMP1 RPL19 RPL23 RAB1B PHB2 PC RPS20 PWP2 COX4I1 DDX5 RPL14 CISD1 DKC1 RTN3 HLCS TIMM44 DDX21 FARSB RPL26 DVL1 IPO5 RAB10 MPDU1 SF3B2 PSMB5 LMAN1 ATP5MK HSPA8 YARS2 PHGDH H1-2 H1-4 ARF4 EIF3C ATP5PB PRDX1 ACACA SYNCRIP CUL5 LTA4H OAT SCAF11 PSMC1 RARS1 DVL3 NOP56 H4C1 ACTR2 HNRNPR RPL15 DDX39B SYNGAP1 CAP1 PYGL CKB LARS1 HNRNPA0 DHX9 CCAR2 GART NUDT19 RPS23 PSMD6 HSPA4 ATP2A2 PNP FASN APEX1 CPNE3 LRPPRC YWHAQ VDAC3 RPL7L1 ATP1A1 RAB5C SNRPD2 MPC2 PFKL EIF2S1 TMEM97 ATL2 MDH1 MIF MYH14 CCT2 RAB6A HSP90AA1 SMARCA2 PGK1 ECI1 PHF3 MTHFD1L BSG NAE1 MKI67 PCNP RANGAP1 RPS5 RUVBL1 HNRNPA3 MRTO4 PFAS FANCI TUBB SLC25A4 WDHD1 RAC1 ILF2 GOT2 VDAC1 PPP2CA PSMB2 MYH9 DDX18 TMEM33 SF3A3 SLC25A6 PSMD7 RPL7 CROCC MYH10 EIF3D CFAP20 RPS19 SERPINA1 CCT7 NME1-NME2 TMX2 GTPBP4 ATAD3A THRAP3 XPO1 BCAP31 CLIC1 RAN ALDH18A1 RPS18 MT-CO2 CAD RPS3 GANAB HNRNPAB SNRPD1 SUB1 PRMT5 ASNS FIGNL1 SURF4 HMGN2 SEC22B MCM3 CYCS KPNA2 SLTM RPL10A FEN1 ZGRF1 PGAM5 AHSA1 SUPT16H NARS1 EEF1E1 MATR3 PES1 RPL31 RPL34 TOP2A RPS25 DSP PPIL1 RPL27A RHOA CAPZA2 YWHAE RRP1B KDSR PDIA4 ERMP1 SNRNP200 SHMT2 DPM1 RPL6 UQCRC2 SEC61B ACOT7 PHB1 HSP90B1 SSB KIF20B ATP5F1A DAD1 PRPF8 CDK1 MDH2 ME2 ANXA5 NAA15 U2AF2 TXNL1 CCDC22 FLNA NSUN4 RAB7A RPL11 PKM HNRNPK SLC25A3 CYB5B HNRNPD NKTR EIF4A1 PPP2R1A SRSF3 GDI2 H2AZ2 PGD LRRC40 RPL9 TRAP1 ATP5F1B RHEB IRS4 TRIM25 NUP210 FBLL1 TKT SNRPD3 JUP EIF5A PPP1CA RPS27 TAGLN2 SLC25A5 RPS10 YWHAB GNPDA1 CCDC154 DDX6 RECQL TUBGCP3 SDHA HK1 SLC25A40 SAR1A IARS1 NUP153 RPL5 PRMT1 ARF3 EEF1G RPS4X RPL36 HNRNPA2B1 HSPD1 ZC3HAV1 PTCD3 RPN1 PTBP1 MTREX RPL18 NONO PAFAH1B1 TUFM FTSJ3 LRRIQ1 EIF3E PLD3 EIF2S3 NPM1 PREX1 RPL35A MCCC1 EEF2 YWHAZ SND1 HSPA1A LANCL2 KPRP SLC16A1 RPL35 RBM27 NOP58 NAT10 LARP1 MYBBP1A SSRP1 NAMPT PFKM EMC1 STT3A SET DVL2 XRN2 RPL27 HNRNPF CDIPT SRSF11 HPRT1 UBA1 ACTN4 DHX15 CORO1C PSMD3 PLEC NACA ALDOA SF3B3 RPL18A APMAP RCC1 RCC2 RPS9 KHDRBS1 RUVBL2 RNMT MACROH2A1 DARS2 ARPC3 ILF3 NDUFS3 SF3B1 TECR KPLCE DYNC1H1 GMPR2 RPL29 TLN1 AP1M1 TCOF1 TPI1 ADSL PSMA7 VPS26A EIF3F ABCE1 RNPS1 CDK13 TMPO SETD1A PGAM1 XRCC6 MTHFD1 IPO7 ANXA2 HTATSF1 PSMD11 HAT1 TALDO1 RBM39 RIF1 GFPT1 ABCF2 EEF1A1 PSMD12 COPS3 LDHA EIF4A2 SERBP1 ATP5PO POLA1 GPI CMYA5 VPS16 SNRPE AGAP3 TMED10 VCL RPS2 RPS3A KARS1 IPO9 HNRNPM TOMM20 PI4KA RPL8 PIGR CYB5R3 HNRNPL KATNAL2 FDPS ATAD2 RPL22 LDHB VDAC2 ADAR FAM3C PA2G4 RPL21 RPSA RPL17 RAB21 IQGAP1 HNRNPA1 HSD17B4 SCAMP3 MAT2A DNMT1 RNF168 RPA1 TRIP13 GLS FBL ACLY NSF CCT4 EIF3B RPL13A DNM2 SFPQ PDCD10 EIF4A3 MSN TOP1 RPS16 RPL28 ENO1 CCT6A HSP90AB1 RPL13 SNRPB EIF3A DCXR EFTUD2 RSF1 EIF4G1 TBL3 PSMB1 RPS15A VRK1 PARP1 CKAP4 PPIA VIM RER1 RPL12 EIF3K DDHD1 SRP14 RPL7A PPIB RPS24 CLTC POLA2 DDX20 NUDC GSPT1 VAT1 HSD17B12 SRP68 HMGB1 POLD3 AIFM1 PCCA CFAP91 RPLP0 COPG2 HIGD1A SERPINH1 PSMD13 TARS1 PITPNB MAPK1 NMT1 PSMD8 GNA13 DCDC1 GAPDH MCM2 CANX SLC25A13 EIF3L HSPA9 RPL23A EBP DSG1 SERPINA3 XRCC5 RPS13 CSE1L YARS1 TMX1 LUC7L3 EPHX1 PRKDC EPRS1 SLC25A1 EMG1 MCM5 GNAS RPS14 TRIM28 GCN1 SFXN1 THAP4 RPN2 NOC2L COPA SLC25A11 LRRC59 COA3 NOP2 UBA2 RPL38 ANO5 RACK1 ATP1B3 IGF2BP1 RPL30 XPO5 RPL4 HACD3 KPNB1 TCP1 VAPA PKP1 RPS8 TSN S100A9 MCM7 RDH11 ZMPSTE24 HNRNPC FLII PCBP1 AHCY VARS1 SMU1 RPS6 DDX3X PFN1 AIMP2 RPL24 CAND1 RSL1D1 MAP7D3 RPS15 CCT8 HCFC1 RPS26 BLMH DARS1 RRM2 NDUFA9 RBMX PFKP ATP5MF LCP1 DYNLL1 PRDX6 PRDX3 ZNF280D PRKAG1 GNA11 LBR PSAT1 ATP5MG PRIM2 DEK PRPF38A NUCLEOLIN IBTK SRBD1 TXN SMARCA5 SPTBN1 PAICS DDX39A HNRNPU DDOST

Column: mmc6.xlsx-SAINT_NT_Analysis_POLA1_vs_NLS-PreyGene
Genes (569): ZNF280D EEF1E1 EEF1G BLMH HSP90AA1 DDX3X FTSJ3 PSMD3 RCC2 DNM2 GSPT1 H1-2 CFAP20 PSMD7 ACLY HNRNPK DSP SLC25A11 PFKP XRCC6 TMED10 POLA2 TRIM25 SLC25A13 IARS1 SYNGAP1 EIF3K SNRPD3 GFPT1 RPSA CYB5B HNRNPD SND1 ILF2 CCT2 HSP90B1 COX4I1 UBA2 HNRNPA2B1 CKAP4 DDX39B RPS18 GLS ATP5PO RPS6 PFAS HNRNPAB KPNB1 CUL5 PHGDH TCOF1 SRP14 DDX6 SF3B2 VRK1 RPL7L1 ATP2A2 FAM3C MCM2 HSPA1A LDHA SMARCA5 SRP68 PC EBP HLCS HNRNPR PRDX1 TMEM97 HACD3 LUC7L3 CCT4 TUBGCP3 LRPPRC APMAP SNRPE PHF3 HNRNPL RPS23 RPL18A PI4KA NUCLEOLIN PRMT5 PWP2 YWHAE CDK13 NSUN4 RPS3 PKP1 COPA CISD1 CROCC RPS13 AIMP2 PSMD6 TPI1 LARS1 MYBBP1A H1-4 PGK1 PRDX3 RAB10 PGD DDX39A IGF2BP1 PNP MYH14 GNA11 PPP2CA EIF3F APEX1 HNRNPA3 PSMB5 HNRNPA1 MCCC1 RPS26 PGAM1 HSD17B4 CLTC TMEM33 XRCC5 CKB MIF DDX5 DDX21 GCN1 ARF4 RPS24 RHEB NONO RAB5C TECR RPS9 DKC1 PES1 POLA1 KATNAL2 ABCE1 DAD1 PSMD13 NUP153 DARS1 SYNCRIP PFKM XRN2 VDAC2 MYH9 RSF1 SRBD1 RUVBL2 TXN SET DYNLL1 HSD17B12 YWHAZ CYB5R3 THAP4 MDH1 AHSA1 RPL17 RTN3 MCM7 RAB1B NKTR EIF3B EIF3E SLC25A4 PSMD11 BSG MPC2 SEC61B SURF4 SAR1A VIM SF3B3 HMGN2 NARS1 RPS3A MATR3 ME2 ADAR EIF3D IRS4 PCNP SNRPD2 RPL26 BCAP31 GNPDA1 RIF1 FLII LRRIQ1 MAT2A RPL13 PPIL1 MTHFD1 RPS16 PDCD10 MDH2 CAND1 SLC16A1 ATP5F1A CMYA5 GDI2 RPL31 CCDC22 MTHFD1L MYH10 HSPA4 KPLCE SUB1 VDAC1 HSPA8 RPL24 CPNE3 PPIA SLC25A5 KARS1 SHMT2 RPS27 S100A9 SSRP1 DCXR RARS1 MCM5 RRM2 HNRNPA0 AP1M1 SRSF11 MKI67 DNMT1 GART NOP2 DSG1 AGAP3 SERPINA3 HNRNPC EIF3A RPL8 EIF4A2 SF3B1 COPG2 PRPF38A RPS25 SLC25A3 RPL5 PARP1 VAPA TOP2A ANXA2 LAMP1 PFKL ARF3 PRMT1 RSL1D1 SEC22B IPO5 PSMD12 RPS5 ECI1 HPRT1 CORO1C YWHAB LARP1 PPP1CA ATP1A1 KHDRBS1 ATP5MG HIGD1A RPL30 VCL RAB21 TALDO1 EMG1 DVL2 CLIC1 NMT1 SPTBN1 AIFM1 RPS10 NAA15 NOP56 MAPK1 ATP5PB SERPINH1 RPS2 SERPINA1 TRIP13 RPLP0 HSPD1 SNRPB ANO5 RPN1 PIGR TRIM28 LBR LANCL2 RPL11 EPRS1 FANCI IPO7 H4C1 FIGNL1 GNAS TXNL1 SLC25A1 CCDC154 RAB6A PPIB PREX1 ATP5MK RPS20 EEF2 LDHB SLC25A6 PITPNB DDOST EIF3L GAPDH TCP1 CDIPT SDHA LMAN1 RPS15A RPL28 EIF2S3 MTREX RPA1 YARS1 HSP90AB1 EFTUD2 RHOA FDPS PCCA NPM1 RPL35 TARS1 RPL34 PSMD8 NOP58 EIF2S1 GTPBP4 CANX DEK NDUFS3 RPL38 RPL12 RUVBL1 DDHD1 NUP210 RPN2 CAD KPRP MCM3 ERMP1 ZMPSTE24 DVL3 FEN1 RNPS1 RAN RRP1B RPL18 FBLL1 SCAMP3 PFN1 RANGAP1 GNA13 SFPQ RECQL HNRNPU RPS14 GOT2 RPL22 RAB7A NAMPT SF3A3 VARS1 HK1 FASN TBL3 POLD3 FARSB PLEC EEF1A1 U2SURP U2AF2 RDH11 DDX18 TUBB RPL23A RPL10A MAP7D3 MPDU1 ACOT7 PA2G4 SMU1 PHB1 STT3A SRSF3 ATP5F1B TMX1 PYGL TSN RPL29 XPO5 NUDT19 ILF3 UQCRC2 PAFAH1B1 HTATSF1 PCBP1 LRRC59 DPM1 YWHAQ RPL36 RACK1 ATL2 SLTM WDHD1 ADSL RPL15 ARPC3 SUPT16H TUFM ZC3HAV1 ABCF2 PLD3 SCAF11 PKM TRAP1 FBL ACACA PGAM5 EIF5A RPL23 SMARCA2 RCC1 EIF3C EMC1 LRRC40 PRDX6 ALDH18A1 AHCY EIF4G1 PDIA4 VPS16 IBTK DYNC1H1 PSMB2 FLNA RPS4X CYCS JUP PHB2 TMPO CSE1L NAT10 ANXA5 PRKDC RBMX KIF20B EIF4A1 RPL7A VPS26A PAICS SFXN1 RPL9 MRTO4 PRIM2 KDSR RBM27 IQGAP1 GMPR2 PRPF8 RPL21 MSN TIMM44 YARS2 DCDC1 RPL14 PSMB1 MACROH2A1 GANAB ENO1 RER1 RPL6 CDK1 NOC2L CFAP91 PSAT1 CCT6A NACA TLN1 LTA4H UBA1 SSB SNRPD1 PSMC1 ZGRF1 RPL35A DARS2 DVL1 H2AZ2 XPO1 EPHX1 CCAR2 TOMM20 NAE1 RPS15 KPNA2 HAT1 OAT PPP2R1A ATP5MF COPS3 ACTN4 NDUFA9 RPL4 PSMA7 ACTR2 SERBP1 THRAP3 RAC1 DHX9 TAGLN2 RNMT ATAD2 VDAC3 NUDC DHX15 RBM39 LCP1 RPL13A CAP1 PRKAG1 RPS19 NSF SLC25A40 EIF4A3 SETD1A RPL27A HMGB1 COA3 VAT1 HCFC1 ATP1B3 HNRNPF GPI CCT8 RPS8 HSPA9 RNF168 PTCD3 TOP1 RPL7 RPL27 DDX20 RPL19 ASNS ALDOA TKT IPO9 PTBP1 SNRNP200 ATAD3A MT-CO2 CCT7 HNRNPM CAPZA2 TMX2
